Paper: PMC3907846
Gene lists read by software from the paper's tables and supplementary files (Rummagene). Names were converted to human gene symbols, whatever the organism studied; row order is not kept.

Column: ijms-15-00905.nxml--Gene
Caption: that these modifications were attributable to down-regulated genes (raw data in Supplementary Materials 2). **Table 2**  Genes altered in NT2 cells induced by paraoxon during the initial stage of RA-induced differentiation of pluripotent cells towards the neural committed progenitor cells. Cells were exposed to 1 μM paraoxon for 4 days in RA-induced differentiation. Data represent the genes linked to altered mRNA levels compared to control (non-exposed) cultures as identified according to the National Center for Biotechnology Information (NCBI) databaseHIST1H4ELUZP6LOC400804HIST1H2ABC14orf162YAP1FGFR1AKAP12UBE2ZSRGAP2P2AXIN2LOC646214LOC100130654CCR6C14orf135KIRREL2C2orf27ABMP8BRNF113BGCLMTTC16PARP4LOC100134868SCD5PTK2BLAT2RPL13AP17ACBD5C1orf152YY2LOC100133791LOC100233209ILDR1LOC648740SETLOC100131581CXCL5NACAP1KRTAP10-9CBX3SNRPD2P2SGSM2ANXA2REREP3FKSG2TXNDC17
Genes (30): ACBD5, AKAP12, ANXA2, AXIN2, BMP8B, CBX3, CCDC177, CCR6, CXCL5, FGFR1, GCLM, H2AC4, H4C5, ILDR1, KIRREL2, KRTAP10-9, LAT2, PARP4, PCNX4, PTK2B, RNF113B, SCD5, SET, SGSM2, SRGAP2B, TTC16, TXNDC17, UBE2Z, YAP1, YY2
